Source: Rummagene, which extracts columns of genes from supplementary tables. Genes are given as human symbols even where the study used another organism, and not in the table's order.

Genes (9): PLA2G6, MX2, CDKAL1, ATM, FTO, STN1, CCND1, PARP1, SLC45A2
Column: oncotarget-09-27682.nxml--Human_Gene_Name
Caption: established a comprehensive list of human loci significantly associated with melanoma risk from GWAS [2**5**]  p-values obtained in the swine GWAS for genes associated with human melanomaATMCCND1UlcerationCDKAL1MetastasisCLPTM1L-TERTFTOLocus ARNT, SETDB, LASS2MX2OBFC1PARP1PLA2G6SLC45A2TMEM38-RAD23B

Paper: PMC6021234
